Paper: PMC6406451
Gene lists read by software from the paper's tables and supplementary files (Rummagene). Names were converted to human gene symbols, whatever the organism studied; row order is not kept.

Column: cells-08-00148.nxml--Target
Caption: and TM6 (Figure 1B,C) [9,10]. Currently, several structures are available for the TRP family (**Table 1**)  Structurally determined TRP channels. TRP channels produced in Saccharomyces cerevisiae are framed. Targets included in this study are indicated in colors (yellow, green, blue and red represent TRPC, TRPV, TRPML and TRPM subfamilies, respectively). Boxes indicate the recombinant proteins produced in yeast, targets purified in this study are shown in bold. Additional information about constructs, structure determination method and obtained resolution are also shownTRPC3TRPC4TRPC5TRPC6TRPV1TRPV2TRPV3TRPV4TRPV5TRPV6TRPML1TRPML3TRPM2TRPM4TRPM7TRPM8TRPA1TRPP2TRPP3
Genes (10): TRPM2 TRPV6 TRPV2 TRPV5 PKD2L1 TRPA1 TRPM7 PKD2 TRPC6 TRPM4
